Paper: PMC8544821 (part 2 of 2)
Source: Rummagene, which extracts columns of genes from supplementary tables. Genes are given as human symbols even where the study used another organism, and not in the table's order.

Column: DataSheet_11.xlsx-Mp_Up-regulated_388-Geneid
Caption: Click here for additional data file
Genes (366): ABCC8, ABCG4, ABTB3, ACAN, ACHE, ACOX2, ACSL5, ADAD1, ADAM33, ADGRF1, ADGRF4, ADPRH, AGAP5, AGT, AHSP, AKNAD1, AKR1B15, AKR1C8, ALDH3A1, ALPG, ANGPT2, ANGPTL1, ANGPTL5, ANKRD20A1, ANKRD22, ANKRD24, ANKRD34B, ANKRD55, ANO9, ARL14, ARMC3, ARSD, ASB4, ATP10B, ATP1A3, ATRNL1, AXIN2, B3GNT8, BATF2, BCHE, BCL2A1, BCL6B, BIRC7, BMF, C1QL3, C22orf31, C2orf15, C3orf70, C4A, C4orf54, CACNA1F, CACNG5, CASS4, CCDC160, CCDC197, CCDC62, CCR1, CCR3, CD7, CD79A, CDC20B, CDC42EP2, CDH8, CDK15, CDKL2, CDRT15, CDX2, CERS4, CETP, CFAP221, CFAP61, CFAP97D1, CFB, CFHR3, CFP, CH25H, CHD9NB, CHODL, CHRNB2, CHRNB4, CHST8, CHST9, CIDEC, CLCN1, CLCNKB, CLEC18B, CNGA3, CNGB1, COL6A3, COMP, CORT, CPAMD8, CPXCR1, CR2, CRELD1, CTAGE6, CTCFL, CTF1, CXCL1, CXCL3, CXCL8, CXXC4, CYP1A1, CYP1B1, CYP39A1, DCHS2, DDX47, DHRS9, DLGAP3, DMRT1, DNAI3, DOCK8, DPF3, DRC5, ECT2L, EGF, EHF, EIF4EBP3, EPN3, EVC2, EXTL1, FABP2, FAM107A, FAM180B, FAM78A, FBLN7, FBXO47, FBXW10, FDX2, FGD2, FGF8, FGFBP2, FNDC7, FRK, FRMPD4, FTCD, GAL3ST2, GDF10, GDF5, GHR, GIPR, GLRA1, GLRA3, GLTPD2, GNMT, GOLGA8N, GP1BA, GPR141, GPR158, GPR78, GRAMD2A, GRIK1, GRM2, GRPR, GSG1L2, H3C12, H3C13, H3C3, H3C6, HEYL, HGD, HID1, HLA-DMB, HOXA2, HOXB8, HOXC12, HRH4, HSF4, HTD2, HTR1F, HTR6, ICAM4, IGDCC4, IGFALS, IL17B, IL17REL, IL18R1, IL19, IL1B, IL20, IL33, IL34, INHBC, ISM1, KCND1, KEL, KIF26B, KLRC3, KRABD2, KRT6A, LENEP, LGR6, LHX8, LIPJ, LMO3, LOC128125816, LOC400499, LRG1, LRRC69, LRRN3, MAFB, MAGEC3, MAP10, MAPT, MASP1, MCF2, MEDAG, MEIG1, MLXIPL, MMP10, MMP12, MRC1, MT3, MUC5B, MUSK, MYADML2, MYCBPAP, MYMX, MYO7A, NALF1, NAT16, NLRP11, NLRP4, NPY4R, NR5A2, NRROS, NUSAP1, NWD1, NWD2, OCA2, OOSP3, OPRK1, OR2A7, OR51C1, OR52H1, OR52J3, PCDH19, PCDHA9, PCDHB11, PCDHB4, PCDHGA11, PCSK4, PECAM1, PGAM2, PI15, PIK3AP1, PILRA, PKNOX2, PLA2G4B, PLAC8L1, PLCH2, PLCXD3, PLEKHG1, POLN, POU2AF3, POU3F1, POU5F1B, POU5F2, PRRT2, PRSS3, PTP4A1, PZP, RAB25, RAET1L, RANBP3L, RAPGEF4, RBFOX3, REDIC1, RHBDL3, RHPN1, RNF31, RNF43, RUNX1T1, S100A1, SACK1A, SAXO5, SCEL, SCN8A, SCUBE1, SDR16C5, SELPLG, SERPINB13, SERPINB3, SERPINI2, SFTPC, SGPP2, SLC10A1, SLC16A11, SLC16A8, SLC24A3, SLC25A18, SLC25A27, SLC25A34, SLC25A52, SLC2A9, SLC34A3, SLC38A3, SLC6A17, SLC9A3, SLCO2B1, SMIM47, SMIM5, SP5, SP7, SPATA25, SPIN2A, SPMIP6, SRCIN1, ST6GALNAC1, ST6GALNAC2, STARD6, STAT4, STEAP1B, STON1, SYNE4, SYT4, SYTL1, TAFA5, TAL2, TAS2R20, TBX22, TECTA, TEKT3, TEN1, TEX55, TFCP2L1, THEM5, TLR5, TM4SF19, TM4SF20, TMC1, TMEFF2, TMEM150C, TMEM221, TMEM255A, TMT1A, TNFSF11, TRIM10, TRIM73, TRPA1, TSHZ3, TSPAN18, TSPAN19, TSPOAP1, TSSK3, TSSK4, TTC34, TTC39A, TTPA, UBA7, UGT1A7, USP51, VAX2, WAS, WDR88, XAF1, XKR5, YIPF7, ZAP70, ZBTB7C, ZCCHC12, ZNF132, ZNF20, ZNF541, ZNF549, ZNF559-ZNF177

Column: DataSheet_11.xlsx-Mp_Up-regulated_388-Name
Caption: Click here for additional data file
Genes (364): ABCC8, ABCG4, ABTB3, ACAN, ACHE, ACOX2, ACSL5, ADAD1, ADAM33, ADGRF1, ADGRF4, ADPRH, AGAP5, AGT, AHSP, AKNAD1, AKR1B15, AKR1C8, ALDH3A1, ALPG, ANGPT2, ANGPTL1, ANGPTL5, ANKRD20A1, ANKRD22, ANKRD24, ANKRD34B, ANKRD55, ANO9, ARL14, ARMC3, ARSD, ASB4, ATP10B, ATP1A3, ATRNL1, AXIN2, B3GNT8, BATF2, BCHE, BCL2A1, BCL6B, BIRC7, BMF, C1QL3, C22orf31, C2orf15, C3orf70, C4A, C4orf54, CACNA1F, CACNG5, CASS4, CCDC160, CCDC197, CCDC62, CCR1, CCR3, CD7, CD79A, CDC20B, CDC42EP2, CDH8, CDK15, CDKL2, CDRT15, CDX2, CERS4, CETP, CFAP221, CFAP61, CFAP97D1, CFB, CFHR3, CFP, CH25H, CHODL, CHRNB2, CHRNB4, CHST8, CHST9, CIDEC, CLCN1, CLCNKB, CLEC18B, CNGA3, CNGB1, COL6A3, COMP, CORT, CPAMD8, CPXCR1, CR2, CRELD1, CTAGE6, CTCFL, CTF1, CXCL1, CXCL3, CXCL8, CXXC4, CYP1A1, CYP1B1, CYP39A1, DCHS2, DDX47, DHRS9, DLGAP3, DMRT1, DNAI3, DOCK8, DPF3, DRC5, ECT2L, EGF, EHF, EIF4EBP3, EPN3, EVC2, EXTL1, F8A2, FABP2, FAM107A, FAM180B, FAM78A, FBLN7, FBXO47, FBXW10, FDX2, FGD2, FGF8, FGFBP2, FNDC7, FRK, FRMPD4, FTCD, GAL3ST2, GDF10, GDF5, GHR, GIPR, GLRA1, GLRA3, GLTPD2, GNMT, GOLGA8N, GP1BA, GPR141, GPR158, GPR78, GRAMD2A, GRIK1, GRM2, GRPR, GSG1L2, H3C12, H3C13, H3C3, H3C6, HEYL, HGD, HID1, HLA-DMB, HOXA2, HOXB8, HOXC12, HRH4, HSF4, HTD2, HTR1F, HTR6, ICAM4, IGDCC4, IGFALS, IL17B, IL17REL, IL18R1, IL19, IL1B, IL20, IL33, IL34, INHBC, ISM1, KCND1, KEL, KIF26B, KLRC3, KRABD2, KRT6A, LENEP, LGR6, LHX8, LIPJ, LMO3, LRG1, LRRC69, LRRN3, MAFB, MAGEC3, MAP10, MAPT, MASP1, MCF2, MEDAG, MEIG1, MLXIPL, MMP10, MMP12, MRC1, MT3, MUC5B, MUSK, MYADML2, MYCBPAP, MYMX, MYO7A, NALF1, NAT16, NLRP11, NLRP4, NOX5, NPY4R, NR5A2, NRROS, NUSAP1, NWD1, NWD2, OCA2, OOSP3, OPRK1, OR2A7, OR51C1, OR52H1, OR52J3, PCDH19, PCDHA9, PCDHB11, PCDHB4, PCDHGA11, PCSK4, PECAM1, PGAM2, PI15, PIK3AP1, PILRA, PKNOX2, PLA2G4B, PLAC8L1, PLCH2, PLCXD3, PLEKHG1, POLN, POU2AF3, POU3F1, POU5F1B, POU5F2, PRRT2, PRSS3, PTP4A1, PZP, RAB25, RAET1L, RANBP3L, RAPGEF4, RBFOX3, REDIC1, RHBDL3, RHPN1, RNF31, RNF43, RUNX1T1, S100A1, SACK1A, SAXO5, SCEL, SCN8A, SCUBE1, SDR16C5, SELPLG, SERPINB13, SERPINB3, SERPINI2, SFTPC, SGPP2, SLC10A1, SLC16A11, SLC16A8, SLC24A3, SLC25A18, SLC25A27, SLC25A34, SLC25A52, SLC2A9, SLC34A3, SLC38A3, SLC6A17, SLC9A3, SLCO2B1, SMIM5, SP5, SP7, SPATA25, SPIN2A, SPMIP6, SRCIN1, ST6GALNAC1, ST6GALNAC2, STARD6, STAT4, STEAP1B, STON1, SYNE4, SYT4, SYTL1, TAFA5, TAL2, TAS2R20, TBX22, TECTA, TEKT3, TEN1, TEX55, TFCP2L1, THEM5, TLR5, TM4SF19, TM4SF20, TMC1, TMEFF2, TMEM150C, TMEM221, TMEM255A, TMT1A, TNFSF11, TRIM10, TRIM73, TRPA1, TSHZ3, TSPAN18, TSPAN19, TSPOAP1, TSSK3, TSSK4, TTC34, TTC39A, TTPA, UBA7, UGT1A7, USP51, VAX2, WAS, WDR88, XAF1, XKR5, YIPF7, ZAP70, ZBTB7C, ZCCHC12, ZNF132, ZNF20, ZNF541, ZNF549, ZNF559-ZNF177

Column: DataSheet_11.xlsx-Mp_Down-regulated_295-Geneid
Caption: Click here for additional data file
Genes (283): ACE, ACTA2, ACTBL2, ACTG2, ADAM8, ADRA2B, ADTRP, AMIGO2, ANKRD2, APOBEC3F, ARMS2, AXDND1, BCAS1, BEAN1, BEST4, BMP10, BST1, BTLA, C1QTNF9B, C1orf116, C5orf47, CA10, CAMKV, CCDC181, CCDC188, CCDC81, CCDC85A, CD163L1, CD200, CD33, CDK5R2, CEACAM1, CEND1, CFAP95, CFTR, CHD5, CHGA, CHGB, CIMIP2B, CIMIP5, CLDN14, CLDN18, CLEC19A, CLEC1A, CLIC6, CLSTN2, CNN1, COL17A1, CPA3, CPA5, CPB1, CPN2, CPNE9, CRACDL, CRLF2, CXCL11, CXCL14, CYP26A1, CYP3A5, DEF6, DGCR6, DLGAP2, DNTT, DQX1, DRC1, DYNLRB2, ECM2, EMID1, ENPP2, EOMES, EPHA8, EPO, ERICH2, ERICH6, ESM1, F3, FAM53A, FAM86B2, FBLL1, FGF21, FMC1, GAB3, GABRD, GARIN1B, GASK1B, GCNT7, GDF7, GDNF, GKN1, GKN2, GOLGA6L4, GOLGA8T, GPAT2, GPR179, GRAP, GUCY1B1, GZMM, H2AC16, H2AC17, H4C1, H4C2, HAL, HAVCR2, HGF, HHIP, HIF3A, HNF4A, HOGA1, HSFX1, IDI2, IGFL2, IL11, IL12RB2, IL13RA2, IL2RB, IL37, INMT, INPP5D, KCNA4, KCNIP1, KCNQ1, KCNQ5, KHDC1L, KIF12, KLB, KRT23, LACTBL1, LGALS9B, LINGO1, LMOD1, LMOD3, LRRC36, LRRC4, LY96, LYPD1, M1AP, MAGEA10, MAGEC2, MCCD1, MDFI, MERTK, MGAT3, MLANA, MMP13, MMP28, MND1, MORC1, MPC1L, MRPL53, MS4A12, MS4A14, MSANTD1, MT1M, MUC4, MUSTN1, MYLK, MYO1H, NDST4, NEK5, NELL1, NOX4, NPBWR1, NPIPA7, NPIPB8, NPPB, NR2E3, NTS, NUTM2A, NUTM2F, OLAH, OR1F1, OR2M4, OR51M1, OR6F1, OR7C1, OSR1, PACSIN1, PADI1, PAX7, PCDHA4, PCDHAC1, PCDHGA8, PCDHGB5, PCED1B, PDE11A, PGM5, PHOX2A, PLEK, PLEKHG4B, PLGLB2, PNMA6A, POPDC2, POU2AF2, PRH2, PRKAG2, PRR33, PRSS35, PSG4, PSTPIP1, PTHLH, PTK6, PTPN22, PTPRD, PTPRR, RAB37, RAB40AL, RAB41, RAG1, RASD2, RASGEF1A, RFX4, RGS7, RIMBP3, RNASE10, RNF103-CHMP3, ROPN1L, RPE65, RPRML, RSPH6A, SACK1E, SCN5A, SERPINE1, SERTM2, SH2D1B, SH3BGR, SHE, SHISAL2A, SHISAL2B, SLAMF8, SLC17A3, SLC35F1, SLC36A3, SLC44A3, SLC5A4, SLC8A1, SLCO1B3-SLCO1B7, SPDYE17, SPDYE2, SRL, ST6GALNAC5, STX19, STXBP6, STYXL2, SULT1E1, SUN3, SYT2, TAFA1, TAS1R1, TBC1D3B, TDRD15, THSD1, THSD8, TIPE2, TLR7, TMED6, TMEM132E, TMEM151A, TMEM176A, TMEM191B, TMEM191C, TMEM225B, TMEM270, TMEM71, TNN, TRIM55, TRIM72, TRPV3, TSPAN15, TSSK2, TUBA3E, TUBA8, TXK, UGT1A6, UGT1A9, UGT2B17, VSTM1, VTN, VWA3A, ZAR1L, ZDHHC11B, ZIK1, ZNF606, ZNF93

Column: DataSheet_11.xlsx-Mp_Down-regulated_295-Name
Caption: Click here for additional data file
Genes (283): ACE, ACTA2, ACTBL2, ACTG2, ADAM8, ADRA2B, ADTRP, AMIGO2, ANKRD2, APOBEC3F, ARMS2, AXDND1, BCAS1, BEAN1, BEST4, BMP10, BST1, BTLA, C1QTNF9B, C1orf116, C5orf47, CA10, CAMKV, CCDC181, CCDC188, CCDC81, CCDC85A, CD163L1, CD200, CD33, CDK5R2, CEACAM1, CEND1, CFAP95, CFTR, CHD5, CHGA, CHGB, CIMIP2B, CIMIP5, CLDN14, CLDN18, CLEC19A, CLEC1A, CLIC6, CLSTN2, CNN1, COL17A1, CPA3, CPA5, CPB1, CPN2, CPNE9, CRACDL, CRLF2, CXCL11, CXCL14, CYP26A1, CYP3A5, DEF6, DGCR6, DLGAP2, DNTT, DQX1, DRC1, DYNLRB2, ECM2, EMID1, ENPP2, EOMES, EPHA8, EPO, ERICH2, ERICH6, ESM1, F3, FAM53A, FAM86B2, FBLL1, FGF21, FMC1, GAB3, GABRD, GARIN1B, GASK1B, GCNT7, GDF7, GDNF, GKN1, GKN2, GOLGA6L4, GOLGA8T, GPAT2, GPR179, GRAP, GUCY1B1, GZMM, H2AC16, H2AC17, H2AC19, H4C1, H4C2, HAL, HAVCR2, HGF, HHIP, HIF3A, HNF4A, HOGA1, HSFX1, IDI2, IGFL2, IL11, IL12RB2, IL13RA2, IL2RB, IL37, INMT, INPP5D, KCNA4, KCNIP1, KCNQ1, KCNQ5, KHDC1L, KIF12, KLB, KRT23, LACTBL1, LGALS9B, LINGO1, LMOD1, LMOD3, LRRC36, LRRC4, LY96, LYPD1, M1AP, MAGEA10, MAGEC2, MCCD1, MDFI, MERTK, MGAT3, MLANA, MMP13, MMP28, MND1, MORC1, MPC1L, MRPL53, MS4A12, MS4A14, MSANTD1, MT1M, MUC4, MUSTN1, MYLK, MYO1H, NDST4, NEK5, NELL1, NOX4, NPBWR1, NPIPA7, NPIPB8, NPPB, NR2E3, NTS, NUTM2A, NUTM2F, OLAH, OR1F1, OR2M4, OR51M1, OR6F1, OR7C1, OSR1, PACSIN1, PADI1, PAX7, PCDHA4, PCDHAC1, PCDHGA8, PCDHGB5, PCED1B, PDE11A, PGM5, PHOX2A, PLEK, PLEKHG4B, PLGLB2, PNMA6A, POPDC2, POU2AF2, PRH2, PRKAG2, PRR33, PRSS35, PSG4, PSTPIP1, PTHLH, PTK6, PTPN22, PTPRD, PTPRR, RAB37, RAB40AL, RAB41, RAG1, RASD2, RASGEF1A, RFX4, RGS7, RIMBP3, RNASE10, RNF103-CHMP3, ROPN1L, RPE65, RPRML, RSPH6A, SACK1E, SCN5A, SERPINE1, SERTM2, SH2D1B, SH3BGR, SHE, SHISAL2A, SHISAL2B, SLAMF8, SLC17A3, SLC35F1, SLC36A3, SLC44A3, SLC5A4, SLC8A1, SLCO1B3-SLCO1B7, SPDYE17, SPDYE2, SRL, ST6GALNAC5, STX19, STXBP6, SULT1E1, SUN3, SYT2, TAFA1, TAS1R1, TBC1D3B, TDRD15, THSD1, THSD8, TIPE2, TLR7, TMED6, TMEM132E, TMEM151A, TMEM176A, TMEM191B, TMEM191C, TMEM225B, TMEM270, TMEM71, TNN, TRIM55, TRIM72, TRPV3, TSPAN15, TSSK2, TUBA3E, TUBA8, TXK, UGT1A6, UGT1A9, UGT2B17, VSTM1, VTN, VWA3A, ZAR1L, ZDHHC11B, ZIK1, ZNF606, ZNF93

Column: DataSheet_11.xlsx-Int_Mg_Mp_Upregulated_339-Geneid
Caption: Click here for additional data file
Genes (330): ABCG1, ABHD12B, ACBD7, ACSF2, ADAMTS13, AGBL2, AKR1C1, ALDOC, ALKAL2, ALOX12B, ANG, AOAH, APBB1IP, APCDD1, APELA, ARHGEF35, ARL13A, ARMC12, ARSL, ASCL5, ATG9B, ATOH7, ATP1B2, B3GNT7, BCL11A, BIK, BMP8A, C15orf62, C16orf89, C17orf113, C19orf73, C1QTNF4, C20orf96, C2CD4A, C4B, C6orf52, CA8, CA9, CACNA1H, CACNA2D2, CALCR, CALHM6, CAPNS2, CARMIL3, CATSPERG, CBY3, CCDC13, CCDC30, CCER2, CCL20, CCL21, CCNG2, CCR7, CD27, CDSN, CES1, CFAP161, CFAP43, CHRNG, CHST13, CILP2, CIMIP2C, CKLF-CMTM1, CLCA2, CLDN7, CLEC2L, CLIP3, CP, CPNE5, CTSK, CXCL10, CYGB, CYP11A1, CYP27A1, CYP2J2, DCST2, DDIT4L, DDO, DENND1C, DES, DEUP1, DHDH, DHH, DLK2, DOK5, DYNLT4, EFCAB6, EFNA3, EGLN3, EGR4, ELOVL3, EN2, ENKUR, ENTPD2, EPHX4, ESPN, ESRRG, FAM167A, FAM167B, FAM43B, FAM9B, FBP2, FCGR2A, FGB, FGG, FITM1, FMO2, FNDC11, FNDC4, FOXD4L1, FZD10, GALNT6, GASK1A, GIP, GOLGA8Q, GPR143, GPR146, GPR20, GRB7, GRHL3, GSDMB, GTF2H4, H1-3, H2AC14, H2AC15, H2AC21, H2BC26, H3C7, HAP1, HBQ1, HCAR2, HMCN2, HOXD1, HOXD13, HSD17B2, HSFX4, HSPE1-MOB4, HUS1B, IGFBP5, IL17RE, IL1A, IL1R2, IL1RN, IMPG2, INO80B, INSM1, IRF4, IRF5, ISLR2, ISM2, JAK3, JAM3, KCNH4, KCNN1, KCNN2, KCNRG, KLRC2, KRT12, KYAT1, LASP1NB, LCN12, LDHD, LGI2, LRAT, LRATD2, LRRC26, LRRD1, LY6D, LYPD5, MACROH2A2, MAGEB17, MAGI2, MAOA, MATN4, MFNG, MGAM, MISP3, MMP11, MROH2A, MSC, MTUS2, MX2, MYL4, MYRF, MYZAP, MZB1, NAALADL1, NCAN, NCBP2L, NCCRP1, NDRG1, NFE2, NKD2, NLRC3, NME9, NMNAT3, NOXA1, NOXRED1, NR1H4, NRTN, NTN1, ODAD1, ODAM, ORAI3, PATL2, PCDH12, PCDHA7, PCDHB3, PCK1, PCP4, PCYT1B, PDCL2, PDE6G, PEX11G, PFKFB4, PFN4, PGAM4, PHOSPHO1, PIGZ, PLAC1, PLEKHG6, PON1, POTEJ, POU2F2, PPFIA4, PPP1R1C, PPP1R3G, PRCD, PRIMA1, PRPH, PTCHD4, PWWP3B, PYY, RAB17, RAB26, RAB43, RAMP2, RARB, RASAL1, RASSF4, RCOR2, RDM1, RIMKLA, RIMS3, RNF223, ROBO3, RORC, RSPH1, RTN4RL2, RYR1, S1PR4, SBK1, SCGB2B2, SEC14L4, SEMA4B, SEPTIN5, SGCA, SH2D6, SH3BP2, SHC2, SLC11A1, SLC19A3, SLC23A3, SLC25A41, SLC29A4, SLC2A10, SLC6A19, SMIM1, SMIM2, SMIM22, SMO, SMPD3, SOX18, SP9, SPATA4, SPDYE1, SPDYE5, SPDYE6, SPRY1, ST6GALNAC6, ST8SIA6, STAP2, STC1, STK32A, STPG3, STRA6, SULT6B1, SYCE1L, SYCP3, SYP, TAF11L11, TBX6, TCAF2, TCP11L2, TDRD6, TEX12, THEMIS2, TJP3, TLR2, TMEM176B, TMEM266, TMEM40, TNFRSF14, TNFRSF1B, TNFRSF9, TNFSF10, TNFSF14, TPBGL, TRIM15, TTLL1, TUBB4A, VIP, VMO1, VWA1, VWCE, WDR49, WNT11, WNT16, WNT6, YPEL3, ZAR1, ZIC1, ZMAT1, ZMYND12, ZNF395, ZNF491, ZNF497, ZNF709, ZNF843, ZPLD1

Column: DataSheet_11.xlsx-Int_Mg_Mp_Upregulated_339-Name
Caption: Click here for additional data file
Genes (331): ABCG1, ABHD12B, ACBD7, ACSF2, ADAMTS13, AGBL2, AKR1C1, ALDOC, ALKAL2, ALOX12B, ANG, AOAH, APBB1IP, APCDD1, APELA, ARHGEF35, ARL13A, ARMC12, ARSL, ASCL5, ATG9B, ATOH7, ATP1B2, B3GNT7, BCL11A, BIK, BMP8A, C15orf62, C16orf89, C17orf113, C19orf73, C1QTNF4, C20orf96, C2CD4A, C4B, C6orf52, CA8, CA9, CACNA1H, CACNA2D2, CALCR, CALHM6, CAPNS2, CARMIL3, CATSPERG, CBY3, CCDC13, CCDC30, CCER2, CCL20, CCL21, CCNG2, CCR7, CD27, CDSN, CES1, CFAP161, CFAP43, CHRNG, CHST13, CILP2, CIMIP2C, CKLF-CMTM1, CLCA2, CLDN7, CLEC2L, CLIP3, CP, CPNE5, CTSK, CXCL10, CYGB, CYP11A1, CYP27A1, CYP2J2, DCST2, DDIT4L, DDO, DENND1C, DES, DEUP1, DHDH, DHH, DLK2, DOK5, DYNLT4, EFCAB6, EFNA3, EGLN3, EGR4, ELOVL3, EN2, ENKUR, ENTPD2, EPHX4, ESPN, ESRRG, FAM167A, FAM167B, FAM43B, FAM9B, FBP2, FCGR2A, FGB, FGG, FITM1, FMO2, FNDC11, FNDC4, FOXD4L1, FZD10, GALNT6, GASK1A, GIP, GOLGA8Q, GPR143, GPR146, GPR20, GRB7, GRHL3, GSDMB, GTF2H4, H1-3, H2AC14, H2AC15, H2AC21, H2BC26, H3C7, HAP1, HBQ1, HCAR2, HMCN2, HOXD1, HOXD13, HSD17B2, HSFX4, HSPE1-MOB4, HUS1B, IGFBP5, IL17RE, IL1A, IL1R2, IL1RN, IMPG2, INO80B, INSM1, IRF4, IRF5, ISLR2, ISM2, JAK3, JAM3, KCNH4, KCNN1, KCNN2, KCNRG, KLRC2, KRT12, KYAT1, LASP1NB, LCN12, LDHD, LGI2, LOC102724197, LRAT, LRATD2, LRRC26, LRRD1, LY6D, LYPD5, MACROH2A2, MAGEB17, MAGI2, MAOA, MATN4, MFNG, MGAM, MISP3, MMP11, MROH2A, MSC, MTUS2, MX2, MYL4, MYRF, MYZAP, MZB1, NAALADL1, NCAN, NCBP2L, NCCRP1, NDRG1, NFE2, NKD2, NLRC3, NME9, NMNAT3, NOXA1, NOXRED1, NR1H4, NRTN, NTN1, ODAD1, ODAM, ORAI3, PATL2, PCDH12, PCDHA7, PCDHB3, PCK1, PCP4, PCYT1B, PDCL2, PDE6G, PEX11G, PFKFB4, PFN4, PGAM4, PHOSPHO1, PIGZ, PLAC1, PLEKHG6, PON1, POTEJ, POU2F2, PPFIA4, PPP1R1C, PPP1R3G, PRCD, PRIMA1, PRPH, PTCHD4, PWWP3B, PYY, RAB17, RAB26, RAB43, RAMP2, RARB, RASAL1, RASSF4, RCOR2, RDM1, RIMKLA, RIMS3, RNF223, ROBO3, RORC, RSPH1, RTN4RL2, RYR1, S1PR4, SBK1, SCGB2B2, SEC14L4, SEMA4B, SEPTIN5, SGCA, SH2D6, SH3BP2, SHC2, SLC11A1, SLC19A3, SLC23A3, SLC25A41, SLC29A4, SLC2A10, SLC6A19, SMIM1, SMIM2, SMIM22, SMO, SMPD3, SOX18, SP9, SPATA4, SPDYE1, SPDYE5, SPDYE6, SPRY1, ST6GALNAC6, ST8SIA6, STAP2, STC1, STK32A, STPG3, STRA6, SULT6B1, SYCE1L, SYCP3, SYP, TAF11L11, TBX6, TCAF2, TCP11L2, TDRD6, TEX12, THEMIS2, TJP3, TLR2, TMEM176B, TMEM266, TMEM40, TNFRSF14, TNFRSF1B, TNFRSF9, TNFSF10, TNFSF14, TPBGL, TRIM15, TTLL1, TUBB4A, VIP, VMO1, VWA1, VWCE, WDR49, WNT11, WNT16, WNT6, YPEL3, ZAR1, ZIC1, ZMAT1, ZMYND12, ZNF395, ZNF491, ZNF497, ZNF709, ZNF843, ZPLD1

Column: DataSheet_11.xlsx-Int_Mg_Mp_downregulated_221-Geneid
Caption: Click here for additional data file
Genes (201): A3GALT2, ABCA13, ACKR2, ACTC1, ADGRB3, AIRE, ANKRD1, ANKRD31, ANKRD45, ANKRD7, ANO2, ARHGAP9, ARL9, ARR3, ASB18, ATAD3C, ATP2C2, ATP8B1, BACC1, BCL2L15, BEST3, BMP4, BNC1, BOLA2, C11orf98, C8orf34, CALHM3, CALHM5, CAPSL, CARD11, CCDC175, CCN1, CCN2, CCNB3, CDH5, CGB5, CHRM5, CLEC12B, CLEC20A, CLIC5, CPA4, CSNK2A3, CYP2B6, CYP2E1, DAW1, DCC, DDX43, DKK1, DNAH6, DRD4, EDN1, ELFN2, EMP1, EPSTI1, EXOC3L4, F5, FAM131B, FCN3, FDCSP, FGF1, FILIP1, FOXD4L4, GARIN2, GDPD2, GIPC2, GNG8, GPR152, GPR85, GPR87, GRIA2, GRIK5, GRIN2C, HAPLN1, HFM1, HHAT, HKDC1, HS3ST5, HSPB9, IGSF23, IL12RB1, IL31RA, IL7R, IRAG1, ITK, KCND3, KCNE2, KCNV2, KIAA1549L, KLF14, KLHDC7B, KLHL38, KRT75, KRT80, KRT83, LGALS2, LGI4, LOC102724334, LRRC2, LRRC4B, LURAP1, LZTS1, MAD1L1, MAGEA9B, MARCHF4, MDFIC2, MDGA1, MGAT4A, MMP3, MORN3, MPP4, MYO15A, MYO1F, MYRFL, NEDD9, NGF, NPIPB6, NUGGC, NUTM2B, OTOS, OTP, PARVG, PCDHB5, PCDHGA5, PCDHGA9, PDCD1, PDCD1LG2, PDE6A, PDE6B, PDIA2, PEAK3, PLPPR5, PMF1-BGLAP, POSTN, PPP1R42, PPP4R4, PRLR, PSG1, PSG5, PSG6, PTGER1, PTPN20, RAB3B, RAI2, RASGEF1C, RBM24, RCVRN, RGPD2, RGS4, RHAG, RP1L1, SAXO3, SCG3, SCGB1A1, SCN3A, SCN9A, SH2D5, SLC13A3, SLC22A14, SLC38A11, SLC39A2, SLIT1, SLX1A, SP140, SPANXB1, SPATA31F1, SPDEF, SPMAP2L, SPON1, SYCE1, SYNPO2L, SYT13, SYT14, TDRD12, TEX52, TEX54, TGM4, THBS1, TLL2, TM4SF4, TMC3, TMEM163, TMEM169, TMEM236, TMEM52B, TNNI3, TPTE2, TRDN, TRPV2, TTC22, TTLL9, UBE2QL1, UPK1B, USP6, VCX3A, WNT4, WNT8B, XKR9, ZNF442, ZNF475, ZNF66, ZNF69

Column: DataSheet_11.xlsx-Int_Mg_Mp_downregulated_221-Name
Caption: Click here for additional data file
Genes (199): A3GALT2, ABCA13, ACKR2, ACTC1, ADGRB3, AIRE, ANKRD1, ANKRD31, ANKRD45, ANKRD7, ANO2, ARHGAP9, ARL9, ARR3, ASB18, ATAD3C, ATP2C2, ATP8B1, BACC1, BCL2L15, BEST3, BMP4, BNC1, BOLA2, C11orf98, C8orf34, CALHM3, CALHM5, CAPSL, CARD11, CCDC175, CCN1, CCN2, CCNB3, CDH5, CGB5, CHRM5, CLEC12B, CLEC20A, CLIC5, CPA4, CSNK2A3, CYP2B6, CYP2E1, DAW1, DCC, DDX43, DKK1, DNAH6, DRD4, EDN1, ELFN2, EMP1, EPSTI1, EXOC3L4, F5, FAM131B, FCN3, FDCSP, FGF1, FILIP1, FOXD4L4, GARIN2, GDPD2, GIPC2, GNG8, GPR152, GPR85, GPR87, GRIA2, GRIK5, GRIN2C, HAPLN1, HFM1, HHAT, HKDC1, HS3ST5, HSPB9, IGSF23, IL12RB1, IL31RA, IL7R, IRAG1, ITK, KCND3, KCNE2, KCNV2, KIAA1549L, KLF14, KLHDC7B, KLHL38, KRT75, KRT80, KRT83, LGALS2, LGI4, LRRC2, LRRC4B, LURAP1, LZTS1, MAD1L1, MAGEA9B, MARCHF4, MDFIC2, MDGA1, MGAT4A, MMP3, MORN3, MPP4, MYO15A, MYO1F, MYRFL, NEDD9, NGF, NPIPB6, NUGGC, NUTM2B, OTOS, OTP, PARVG, PCDHB5, PCDHGA5, PCDHGA9, PDCD1, PDCD1LG2, PDE6A, PDE6B, PDIA2, PEAK3, PLPPR5, PMF1-BGLAP, POSTN, PPP1R42, PPP4R4, PRLR, PSG1, PSG5, PSG6, PTGER1, PTPN20, RAB3B, RAI2, RASGEF1C, RBM24, RCVRN, RGPD2, RGS4, RHAG, RP1L1, SCG3, SCGB1A1, SCN3A, SCN9A, SH2D5, SLC13A3, SLC22A14, SLC38A11, SLC39A2, SLIT1, SLX1A, SP140, SPANXB1, SPATA31F1, SPDEF, SPMAP2L, SPON1, SYCE1, SYNPO2L, SYT13, SYT14, TCEAL6, TDRD12, TEX52, TEX54, TGM4, THBS1, TLL2, TM4SF4, TMC3, TMEM163, TMEM169, TMEM236, TMEM52B, TNNI3, TPTE2, TRDN, TRPV2, TTC22, TTLL9, UBE2QL1, UPK1B, USP6, VCX3A, WNT4, WNT8B, XKR9, ZNF442, ZNF66, ZNF69

Column: DataSheet_11.xlsx-Int_Mg-Up_Mp-Down_32-Geneid; DataSheet_11.xlsx-Int_Mg-Up_Mp-Down_32-Name
Caption: Click here for additional data file
Genes (32): ACOT6, BEND5, C6orf163, CD68, CLEC2B, DAND5, DRC12, FSCN2, GALNT12, GPR62, HIGD1B, KCNN3, KLF1, KLHL41, MBOAT4, MEP1B, NLRC4, NPPC, PIANP, RNASE4, RTBDN, S100P, SEC14L5, SERPING1, SLC22A13, SLC4A5, SLC7A10, SMCO2, SMIM24, SPINK1, SUSD4, WASF3

Column: DataSheet_11.xlsx-Int_Mp-up_Mg-Down_15-Geneid; DataSheet_11.xlsx-Int_Mp-up_Mg-Down_15-Name
Caption: Click here for additional data file
Genes (13): CYP4F3, DISP3, FLT3LG, HHIPL2, IQCN, OLFM4, OVCH1, PIK3R2, PLEKHB1, SLC1A2, SLC38A4, TSPAN11, ZNF660

Column: DataSheet_5.xlsx-Mg_downregulated_TFBS_output-Term
Caption: Click here for additional data file
Genes (99): AHR, ARID5B, ARNT, ATF6, BACH1, BACH2, BPTF, CCDC6, CDC5L, CEBPA, CEBPB, CREB1, DDIT3, EGR2, EGR3, EGR4, EN1, FOXA2, FOXC1, FOXD1, FOXD3, FOXF2, FOXI1, FOXJ2, FOXL1, FOXO1, FOXO3, FOXO4, FOXQ1, GATA1, GATA3, GATA6, GFI1, HLF, HMX1, HNF1A, HNF4A, HOXA3, HSF1, HSF2, IKZF1, IRF1, IRF2, IRF7, JUN, KLF12, LHX3, MECOM, MEF2A, MEIS1, MSX1, MYB, MYCN, MYOD1, MZF1, NF1, NFE2, NFE2L1, NFIL3, NKX3-1, NR6A1, PAX2, PAX3, PAX4, PAX5, PAX6, PBX1, PLXNA2, POU3F2, POU6F1, PPARA, PPARG, REPIN1, REST, RFX1, RUNX1, SOAT1, SOX5, SOX9, SPZ1, SREBF1, SRF, SRY, STAT1, STAT3, STAT5A, STAT5B, TBP, TCF3, TLX2, TP53, VSX2, XBP1, YY1, ZBTB6, ZEB1, ZIC1, ZIC2, ZIC3
